Paper: PMC7682867
Gene lists read by software from the paper's tables and supplementary files (Rummagene). Names were converted to human gene symbols, whatever the organism studied; row order is not kept.

Column: pgen.1009164.s012.xlsx-Identity-gene_id
Caption: many embryonic lineages known to be dependent on PAX3 and PAX7 activities (Fig 2C, **S4 Table**)  Results of the Gene Ontology Biological Process term enrichment analysis.Sheet 1: Statistics for GO terms related to cell identity, migration and cell cycle regulation enriched in FP-RMS compared to FN-RMS. Sheet 2: FP-RMS upregulated genes assigned to cell identity. Sheet 3: FP-RMS upregulated genes assigned to cell migration and adhesion. Sheet 4: FP-RMS upregulated genes assigned to cell cycle regulation(XLSX)  Click here for additional data file
Genes (328): ABAT, ACADM, ACAT1, ACKR3, ACTA1, ACTC1, ACTL6B, ADAM10, ADARB1, ADCYAP1, ADGRB2, ADRA2C, AGTPBP1, ALDH1A3, ALDH3A2, ALK, ALPK3, ANAPC2, ANK2, ANK3, ANKRD2, ANKS1A, ANXA6, APBA1, APBA2, APBB1, APBB2, AQP1, ARB2A, ARHGAP26, ARHGEF2, ARHGEF7, ARL3, ASPA, ASS1, ATP2B2, BASP1, BCL11A, BEX1, BICDL1, BLOC1S1, BMP5, BNIP2, BNIP3, BRSK2, BTG2, C1GALT1, CACNA2D2, CAMK2B, CAMSAP1, CAPN3, CASZ1, CBLN1, CBY1, CDC42, CDH13, CDH19, CDK5R1, CDK5R2, CELSR3, CEP68, CHD7, CHRD, CHRNA1, CHRNB1, CHRND, CHST8, CKB, CLASP2, CNR1, COBL, COL18A1, COMP, COX17, CPLANE1, CRISPLD2, CRMP1, CRYAB, CSPG5, CSRP3, CTNNB1, CTNND2, CUX2, CYFIP2, DAG1, DCLK1, DCX, DHFR, DIXDC1, DNMT3B, DPF3, DRD1, DSCAM, DYSF, EDN3, EFHC1, EFNA1, EFNB2, ELAVL3, ENAH, ENO3, EPHA7, EPHB1, EPM2A, ERBB3, EZH1, FARP2, FBXW4, FGF13, FGFR2, FKTN, FLNC, FLOT1, FMR1, FOXA2, FOXF1, FOXN2, FOXO1, FOXO3, FPGS, FRY, FRYL, FSTL4, FXR1, GALC, GATA4, GBX2, GDI1, GGNBP2, GNPAT, GREM1, GRIP1, HDAC11, HDAC5, HERC1, HLF, HLX, HPRT1, HSD17B7, HSPG2, INA, INHBA, INSM1, ISL1, ITGB1BP1, ITPK1, JAG2, JARID2, KANK1, KAT2B, KCNC1, KDM4C, KDR, KIF5C, KLF7, KREMEN2, L1CAM, LAMA1, LAMA5, LDB3, LHX1, LHX3, LIG4, LMNA, LMO4, LTK, MACROH2A2, MAGI2, MAL, MAP1A, MAP3K13, MAP4, MAPK6, MED31, MEOX1, MET, METTL3, MKS1, MNAT1, MNX1, MYB, MYL2, MYL6, MYL6B, MYLIP, MYLK, MYO16, MYO1E, MYO5A, MYOD1, MYOG, MYOZ2, MYT1, N4BP3, NAV2, NCOA1, NCSTN, NEBL, NELL1, NET1, NEUROD2, NGFR, NHLH1, NLGN4X, NOS1, NOTCH1, NPHP4, NPPA, NR0B1, NRCAM, NRN1, NRTN, NTRK3, OLIG2, OMG, OXTR, PAFAH1B1, PAK3, PARP6, PAX2, PAX5, PCDH17, PCP4, PCSK2, PDE2A, PDLIM3, PFN1, PGM5, PHF8, PITX2, PLD3, PLXDC1, POPDC3, POU4F2, PPARG, PPARGC1A, PPFIA2, PPP3CA, PRDM12, PRKX, PROX1, PTBP2, PTK6, PTPRD, PTPRO, PURA, RAPGEF1, RASA1, RBPJ, RELN, RIPOR2, ROGDI, RUFY3, RUNX2, RYR1, S100B, S1PR1, SATB2, SCARB2, SDHA, SEMA5A, SEMA6A, SEMA6B, SEZ6L, SGCA, SGCB, SGK1, SGPL1, SHANK2, SHB, SIRT2, SLC25A46, SLC6A3, SLC9A6, SNAI1, SNTG2, SOX3, SOX5, SPINT2, SRD5A1, SRF, SRPK3, SRR, SS18L1, SSTR1, STK25, STMN2, STXBP1, SULF1, SVIL, SYNE2, SYNJ1, SYT17, TAGLN, TAGLN3, TBCD, TCF7L2, TFAP2A, TFAP2B, TGFBR1, TH, TLR4, TMOD1, TMOD2, TNNI1, TNNT2, TSC1, TTBK2, TTLL7, TTN, UBE3A, UCN, ULK2, UNC13B, UNC5B, UQCRQ, VASH2, VAV2, VAV3, VIM, WARS1, WDR19, WDR47, WNT2, WNT5B, WNT6, ZNF141, ZNF804A

Column: pgen.1009164.s012.xlsx-Migration-gene_id
Genes (479): ABAT, ABCG1, ACKR3, ACOT11, ACTA1, ACTC1, ADAM10, ADAM19, ADAMDEC1, ADARB1, ADCY9, ADCYAP1, ADD1, ADGRB2, ADRA2A, ADRA2C, AGXT, AKAP9, AKT3, ALDOA, ALK, ALOX15, ANK1, ANK2, ANK3, ANKS1A, ANO1, ANXA6, APBA1, APBA2, APBB1, APBB2, APPL1, AQP1, AR, ARHGAP12, ARHGAP25, ARHGAP26, ARHGAP5, ARHGAP6, ARHGEF2, ARHGEF3, ARHGEF4, ARHGEF6, ARHGEF7, ARL3, ARPP19, ARRB1, ASB8, ASS1, ATP6V0A4, ATRNL1, BASP1, BCAM, BCL11A, BMP5, BNIP3, BRCA1, BRSK2, BTG2, CACNA2D2, CACNG4, CALCOCO1, CAMK2B, CAPN3, CASP9, CAVIN3, CBLN1, CCKBR, CCRL2, CD151, CD47, CDC14B, CDC42, CDC42EP3, CDH13, CDH19, CDH3, CDH7, CDK5R1, CDK5R2, CDS2, CEBPA, CELSR3, CHGA, CHGB, CHRD, CHRNA1, CHRNA6, CHRNB1, CHRNB3, CHRND, CHRNG, CLASP2, CLGN, CLOCK, CNR1, COBL, COL16A1, COLQ, COMP, CORO7, CRIP1, CRMP1, CRYAB, CSPG5, CSRP3, CTBP2, CTNNB1, CTNND2, CXXC4, CYFIP2, DAG1, DAPK1, DCLK1, DCX, DGKD, DIXDC1, DKK3, DLGAP2, DLK2, DMPK, DNMBP, DOCK5, DOCK9, DRD1, DSCAM, DTX3, DUSP26, DYSF, ECM2, EDN3, EFHC1, EFNA1, EFNB2, ELMO1, ENAH, EPB41L1, EPB41L4B, EPHA7, EPHB1, EPM2A, ERBB3, ESRRG, EXOC1, EYA2, FAM13B, FARP2, FBXW4, FGF13, FGFR2, FGFR3, FGFR4, FLNC, FLOT1, FMR1, FOXA2, FOXF1, FOXO1, FOXO3, FURIN, GAD1, GADD45A, GATA4, GBP2, GBX2, GDI1, GMIP, GNAO1, GNAZ, GNB5, GNG10, GNG4, GNPAT, GP6, GPD1L, GPHN, GPR153, GPRC5A, GREM1, GRIA1, GRIP1, GRM2, GRM3, GUCY1A1, GYPC, HACD1, HIGD1A, HINT1, HIP1R, HLA-DQB2, HLF, HLX, HOMER2, HRH1, HRH3, IDE, IFT74, IGBP1, IL4R, IMPA2, INA, ING2, INHBA, INPP1, INPPL1, IRAK3, ISL1, ITGB1BP1, ITGB5, ITGBL1, ITPK1, JAG2, KANK1, KAT2B, KCND3, KCNH2, KCNJ5, KDR, KIF1B, KIF5C, KLF7, KREMEN2, L1CAM, LAMA1, LAMA5, LDB3, LHX1, LHX3, LIMCH1, LIMD1, LMNA, LPAR2, LPL, LRRFIP2, LTBP2, LTK, MAGI1, MAGI2, MAL, MAP1LC3B, MAP3K13, MAP3K7, MAPK6, MAST2, MCHR1, MEGF9, MET, METTL3, MICAL1, MID1, MKS1, MMS19, MOAP1, MSRB2, MTMR4, MUC4, MYB, MYL2, MYL4, MYL6, MYL6B, MYLIP, MYO16, MYO18A, MYO1E, MYO5A, MYO7B, MYOD1, MYOZ2, NANOG, NCOA1, NCOR1, NCSTN, NEBL, NELL1, NET1, NFATC3, NGFR, NLGN4X, NMU, NOS1, NOTCH1, NPHP4, NPPA, NR0B1, NRCAM, NRTN, NTRK3, NUDT6, OCLN, OXTR, P2RX6, PABPN1, PAFAH1B1, PAK3, PARP1, PARP6, PAX2, PBK, PCBP4, PCDH17, PCNT, PCP4, PDE1A, PDE2A, PDE9A, PDLIM3, PDZRN3, PEBP1, PELI2, PEX11A, PFN1, PGM5, PHIP, PI4KA, PIAS1, PIP4K2B, PITX2, PKP1, PKP4, PLA2G4C, PLN, PLPP1, POLR2D, POU4F2, PPARG, PPARGC1A, PPFIA2, PPFIA4, PPFIBP2, PPM1F, PPP1CB, PPP1R12B, PPP1R13B, PPP3CA, PRKAG2, PRKAR2B, PRKX, PRMT2, PROX1, PSEN2, PSMB2, PSMB7, PSMD6, PSME1, PTGIS, PTK6, PTPRD, PTPRO, PTPRT, RAB28, RABGAP1, RALGDS, RALGPS2, RANGRF, RAPGEF1, RAPGEF4, RASA1, RASL10A, RASSF4, RBM38, RBP1, RBPJ, RELN, RGR, RGS17, RGS5, RIPOR2, RNF111, RNF146, RNF186, RPS27L, RPS6, RRAGA, RRAGD, RUFY3, RUNX2, RYR3, S1PR1, SATB2, SCN4A, SECTM1, SEMA5A, SEMA6A, SEMA6B, SERPIND1, SESN1, SETD3, SEZ6L, SFRP4, SGK1, SGPL1, SH3GLB1, SHANK2, SHB, SHOC2, SIRT2, SKIC8, SKP2, SLC16A10, SLC16A2, SLC25A46, SLC6A1, SLC6A3, SLC7A7, SLC9A6, SNAI1, SOCS7, SORBS1, SOS2, SPINT2, SRD5A1, SREBF1, SRF, SRPK3, SSTR1, STC2, STK25, STRADA, STX2, STXBP1, SULF1, SV2B, SYN2, SYNC, SYNE2, SYNJ1, TAF7, TBCD, TCF7L2, TEX2, TGFBR1, TH, TLE1, TLE3, TLN1, TLR4, TMOD1, TMOD2, TNFAIP3, TNNI1, TNNT2, TNS3, TOM1L1, TPM2, TRAF4, TRIAP1, TRIB3, TRIM62, TRIM8, TRPV1, TSC1, TSPAN3, TTBK2, TTN, UBE3A, UCN, UIMC1, ULK2, UNC13B, UNC5B, VAMP2, VAV2, VAV3, VDAC3, VIM, VIPR2, VRK1, WDR19, WNT2, WNT5B, WNT6, WSB1, WSB2, WWOX, XCL1, XCL2, ZFYVE16

Column: pgen.1009164.s012.xlsx-Cell_cycle-cell_cycle_G2_M_phase_transition_GO_0044839
Genes (137): ADAM10, ADARB1, ADCYAP1, ADRA2A, AKAP9, AKT3, AQP1, AR, ARRB1, BCCIP, BMP5, BRCA1, BTG2, CBFA2T3, CCKBR, CCNA1, CCNB2, CCNG1, CCNG2, CCNI, CD47, CDC14B, CDC42, CDH13, CDH3, CDK5R1, CDK5R2, CEBPA, CHRD, COL18A1, COMP, COX17, CRIP2, CTBP2, CTNNB1, DCTN3, DYSF, EDN3, EFNB2, EPHB1, ERBB3, FBXL7, FGFR2, FGFR3, FGFR4, FKTN, FOXF1, GADD45A, GGNBP2, GREM1, HAUS3, HLX, IFT74, IGFBP7, ING2, INHBA, INPPL1, INSM1, ISL1, ITGB1BP1, JARID2, KAT2B, KDM4C, KDR, LHX1, LIG4, LMNA, MAB21L1, MAGI2, MAL, MED31, MNAT1, MXI1, MYB, MYO16, MYOD1, MYOG, N4BP2L2, NACA, NANOG, NELL1, NET1, NGFR, NOTCH1, NTRK3, NUDT6, PAFAH1B1, PAX2, PCNT, PHIP, PLPP1, PPARG, PPARGC1A, PPP1R16B, PRKAR2B, PROX1, PSMB2, PSMB7, PSMD6, PSME1, PURA, RAPGEF1, RBM38, RBM5, RBPJ, RIPOR2, ROGDI, RPS15A, RUNX2, S100B, S1PR1, SEMA5A, SFRP4, SIRT2, SKP2, SPINT2, SRF, SSTR1, SULF1, TCF7L2, TFAP2A, TFAP2B, TGFBR1, TLR4, TNFAIP3, TNS3, TOB1, TSC1, TSPAN31, TUBA1A, UIMC1, VASH2, VAV3, VIPR2, WARS1, WNT2, XCL1

Column: pgen.1009164.s013.xlsx-Figure2-Normalised_relative_expression; pgen.1009164.s013.xlsx-Figure3-Normalised_relative_expression; pgen.1009164.s013.xlsx-Figure3-Unnamed_5
Caption: the p-values are given in figures legend. All quantified data can be found in **S5 Table**  Matrices of the data graphed in the manuscript Figures.(XLSX)  Click here for additional data file
Genes (11): ALK, ARHGAP25, EYA2, FGFR4, FOXF1, LMO4, MEOX1, MYOD1, PAX2, PITX2, PRDM12

Column: pgen.1009164.s013.xlsx-S5Figure-Normalised_relative_expression; pgen.1009164.s013.xlsx-S5Figure-Unnamed_9
Caption: the p-values are given in figures legend. All quantified data can be found in **S5 Table**  Matrices of the data graphed in the manuscript Figures.(XLSX)  Click here for additional data file
Genes (5): CCND1, CDK2, CDK6, MYCN, RB1
